Paper: PMC7534215
Source: Rummagene, which extracts columns of genes from supplementary tables. Genes are given as human symbols even where the study used another organism, and not in the table's order.

Column: IDRD_27_1818883.nxml--Gene
Caption: and maintain the final volume 50 μl. The sequences of the primer listed in **Table 1**  The list of primerForwardedHO-1Nrf-2NF-kBRANKLSTAT-3GAPDH
Genes (5): GAPDH HMOX1 NFE2L2 NFKB1 TNFSF11
